Paper: PMC9276726
Gene lists read by software from the paper's tables and supplementary files (Rummagene). Names were converted to human gene symbols, whatever the organism studied; row order is not kept.

Column: 41598_2022_14686_MOESM12_ESM.xlsx-Table_S11-1-Unnamed_4
Caption: XP, MS vs XP, DU vs XP, and LW vs XP comparisons, respectively (Table **S11**)  Supplementary Table S11
Genes (152): ABCC3 ABRACL ADAMTS2 AFG1L AFG2A AGBL4 AHCTF1 AKR1D1 ANKHD1 ANKRD40 ANKRD55 ANKS1A AP2B1 APBB3 ARHGAP15 ARHGAP42 ASIC2 ATP5F1A BARD1 BLTP1 BTD C19orf47 CA8 CCDC186 CCDC83 CCSER1 CDK19 CDK8 CHODL CNTN3 CNTN4 CNTN5 CPNE4 CPS1 CSMD1 CXADR DCBLD1 DIO2 DISC1 DMP1 DNM3 DOK6 DPP10 EPG5 EXPH5 FDFT1 FHIT FIG4 FKBP1B FLT1 FLT3 FRY GALK2 GAREM1 GLCE GLIS3 GOLM1 GRM6 HACL1 HCN1 HFM1 HSD17B11 INPP4B INTS9 IQCJ KCND2 KCNIP4 KIAA0408 KLHL14 KNTC1 LPP LRMDA LRP1B LUC7L3 LURAP1L LUZP2 MAML2 MEAF6 METTL15 MLPH MMRN1 MTMR14 MYO1E NBEA NDUFB6 NFATC3 NFIA NOL4 NOL4L NR2E1 NUTF2 OSTM1 PAFAH1B1 PAN3 PARP8 PKNOX2 PTPRZ1 RAB27B RALYL RANBP10 RASAL2 RASL10B RELCH REPS1 REV3L RGS6 ROS1 RPS20 RSRC2 RUNX1T1 RXFP2 SCN8A SEC16B SEC63 SENP2 SERPINB10 SERPINB11 SERPINB2 SERPINB7 SGPP1 SIGLEC15 SIPA1L1 SLC14A1 SLC14A2 SLC2A13 SLC4A8 SNX3 SOBP SPAG16 SYNE2 TCF4 TDRD1 TDRD3 TMTC1 TNFRSF11A TNK2 TOPORS TOX3 TPBG TRPS1 TSNAXIP1 UBAP1 UBE3D VEGFC VWC2L WDCP WDR89 ZCCHC2 ZNF510 ZNF704 ZNF782 ZNF879

Column: 41598_2022_14686_MOESM12_ESM.xlsx-Table_S11-2-Unnamed_4
Caption: XP, MS vs XP, DU vs XP, and LW vs XP comparisons, respectively (Table **S11**)  Supplementary Table S11
Genes (113): ADAD1 ADAM32 ADGRE5 AFG2A APTX ARHGEF26 ASB7 ATP8B4 B4GALT6 BAZ2A BLTP1 CA10 CALB1 CARNMT1 CDC42 CHMP4C CNTN3 CNTN5 COL6A3 CPEB4 CRAMP1 CSMD3 CYP7B1 DAZAP1 DCBLD1 DECR1 DHX36 DLGAP1 DNAJC10 DNM3 DYNC2LI1 EIF2D EPHA10 EYA3 FAR1 FHIT FIG4 FRZB GIPC1 GJB7 GNA14 GRIP1 GRM6 HSD17B6 INPP4B JPT2 KDSR LINS1 MAPK4 MDFIC MINDY2 MLPH MRO NBEA NBN NDUFB6 NMRK1 NRG3 OSBPL10 OSGIN2 PDE1A PHF3 PKN1 PPM1E PRLH PROP1 PTGES3 PTN RAB17 RASAL2 RASSF5 RBCK1 RBMS2 RDH16 REV3L RIPK2 RLF RORB RPF2 RSPO1 RSRC1 RUNX1T1 SERPINB11 SERPINB7 SGPP1 SLC26A7 SLC60A2 SNX16 SPDYA SPRY1 TBC1D20 TFEC THUMPD2 TMEM67 TOX3 TPBG TRIM37 TRMT61B TRPM6 VAPA VEGFC WDR43 WDR89 WNT2 XKR8 ZCCHC2 ZFAND1 ZFP2 ZNF292 ZNF354B ZNF454 ZNF704 ZNF879

Column: 41598_2022_14686_MOESM12_ESM.xlsx-Table_S11-3-Unnamed_4
Caption: XP, MS vs XP, DU vs XP, and LW vs XP comparisons, respectively (Table **S11**)  Supplementary Table S11
Genes (159): ACKR5 ACVR1B ADAD1 ADGRE3 ADPRH AFG1L AKAP19 ANXA5 AP1B1 ASB7 ATP5F1A BAZ2A BBS7 BEST3 BLTP1 C18orf63 C9orf40 C9orf85 CCDC91 CCNB2 CCT2 CD80 CDKN2A CDKN2B CIC CLEC17A CLIC4 CNDP1 CNDP2 CNTN3 CNTN4 COPG2 COXFA4L2 CPSF6 CSMD3 CTBP1 CYB5A CYP7B1 DEDD2 DIO2 DIPK1C DNAJB1 DNAJC10 EMID1 EPG5 ERF ESRP2 EWSR1 EXOSC9 EXPH5 FHIT FNDC3B FRS2 FSTL5 GAS2L1 HSD17B6 HSPBAP1 IBTK INPP4B INPP5J ITIH1 ITIH3 ITIH4 IZUMO2 KCNV2 KIF20B KIFAP3 LIMK2 LRMDA LYZ MAEA MARCHF1 MBNL1 MEST MMP16 MORC2 MSTN MTMR3 MYH14 MYO1A NAB2 NCMAP NDUFB7 NEK4 NEMP1 NFATC3 NKAIN2 NR4A1 NTMT2 NXPH4 OSBP2 PAFAH1B3 PANK1 PDE1A PHF3 PLA1A PLA2G3 PMS1 PPP1CB PTGES3 PTP4A1 PUM3 R3HDM2 RABGAP1L RBMS2 RC3H1 RCL1 RDH16 REV3L RHBDD3 RNF111 RPF2 RUNX3 RYK SCML4 SDR9C7 SEC63 SFT2D2 SGPP1 SHMT2 SIGLEC15 SLC14A1 SLC16A10 SLC49A4 SLC60A2 SMTN SNCAIP SPAG16 SPDYA SPRED1 SRRM1 STAT6 SYNE2 TAC3 TAMALIN TBX19 TCP11 THUMPD2 TIMMDC1 TIPRL TMA16 TMC1 TMEM145 TNK2 TRMT61B TRPM6 TSGA13 UBE3D UVSSA VLDLR VRK3 VWC2L WDR89 YEATS4 ZBTB39 ZCCHC2 ZFAND5 ZNF704 ZNF804A

Column: 41598_2022_14686_MOESM12_ESM.xlsx-Table_S11-4-Unnamed_4
Caption: XP, MS vs XP, DU vs XP, and LW vs XP comparisons, respectively (Table **S11**)  Supplementary Table S11
Genes (246): ABCC9 ACKR5 ACSM3 ADCY9 ADGRE5 ADPRH AFG1L AKAP19 AMTN ANKIB1 ANKRD17 ARHGEF26 ASCC2 ASS1 ATP6V1D AXIN1 BARD1 BAZ2A BEND3 BEST3 BICD2 C16orf90 C18orf63 C8orf88 C9orf40 CALB1 CARNMT1 CASP14 CCDC178 CCDC91 CCNB2 CCT2 CD80 CDK14 CENPP CFAP69 CIC CILP2 CLEC16A CMAS CNDP2 COPG2 COXFA4L2 CSN2 CSN3 CTNNA3 CYB5A CYP4F3 CYP7B1 DCUN1D3 DDX49 DECR1 DEDD2 DENND5B DIPK1C DNAJB1 DNAJC10 DPP10 DZIP3 EIF2A EIF2S1 ENAM ERF ERI2 ERMP1 EWSR1 EXPH5 EYA3 FABP5 FAM234A FBXO15 FDCSP FHIT FRS2 GATAD2A GDF1 GIPC1 GLCCI1 GPHN GRM6 GTPBP10 HACL2 HBQ1 HMCN2 HS3ST6 HSD17B6 IARS1 IFT38 IGF1R IRAK4 ITPKC JCHAIN KCNJ8 KCNV2 KIFAP3 KLHDC10 KLHL14 LGALS13 LIMK2 LRCH3 LRMDA LRRC69 LRRD1 LTBP4 LUC7L LYZ MARCHF1 MAU2 MBNL1 MEIOB MEST METTL4 MOB1B MORC2 MSRB1 MSTN MTMR3 MYL2 MYO1A NAA60 NBN NDUFA13 NDUFB10 NDUFB7 NECAB1 NEMP1 NFATC3 NLRC3 NLRP3 NOL8 NOXO1 NPRL3 NPY5R NTMT2 NUDCD1 NXPH4 ODAM OGN OR1I1 OSBP2 OSGIN2 PAFAH1B3 PANK1 PCMTD1 PDCD4 PDE1A PDIA2 PDSS2 PHF2 PHLDA1 PIP4P2 PKN1 PMP2 PMS1 POGLUT1 PPP1CB PPP1R9A PRKCB PROP1 PTGER1 PTGES3 PTPRD PUS7L R3HDM2 RASAL2 RBMS2 RDH16 REXO5 RGS11 RIC1 RLF RNF111 RPL3L RTTN RUNX1T1 RYK SCML4 SDR9C7 SELENOT SEMA6D SERPINB10 SERPINB2 SERPINB8 SFT2D2 SGPP1 SHKBP1 SHOC2 SIPA1L1 SLC26A7 SLC4A4 SMTN SNX3 SOBP SOCS6 SOX5 SPDYA SPRED1 SPTBN4 SUGP2 SYDE1 SYNE2 TAC3 TAX1BP1 TBL3 TBX19 TFEC THUMPD2 TIGD7 TIMM21 TIMMDC1 TIPRL TMA16 TMEM117 TMEM145 TMEM209 TMEM64 TNK2 TOLLIP TRMT61B TSSK6 TWF1 UGT8 UPF1 USP31 VLDLR WDR89 WIF1 XKR8 YEATS4 YJEFN3 ZBTB39 ZC3HC1 ZCCHC2 ZFP2 ZNF174 ZNF200 ZNF205 ZNF213 ZNF263 ZNF354B ZNF454 ZNF526 ZNF704 ZNF75A ZNF879 ZSCAN10

Column: 41598_2022_14686_MOESM5_ESM.xlsx-Table_S4-1-Unnamed_4
Caption: 38 candidate genes under selection were shared among all four comparisons (Fig. 5b, Table **S4**)  Supplementary Table S4
Genes (22): ACKR5 BAZ2A CPSF6 FHIT HSD17B6 KCNV2 LRRC69 LYZ MYO1A PDE1A PTGES3 RBMS2 RDH16 SDR9C7 SGPP1 SLC26A7 TAC3 VLDLR WDR89 ZBTB39 ZCCHC2 ZNF704

Column: 41598_2022_14686_MOESM5_ESM.xlsx-Table_S4-2-Unnamed_4
Caption: 38 candidate genes under selection were shared among all four comparisons (Fig. 5b, Table **S4**)  Supplementary Table S4
Genes (12): C9orf40 CCDC91 CYP7B1 DNAJC10 NAB2 NEMP1 PPP1CB PPP1R1C SPDYA STAT6 THUMPD2 TRMT61B

Column: 41598_2022_14686_MOESM5_ESM.xlsx-Table_S4-3-Unnamed_4
Caption: 38 candidate genes under selection were shared among all four comparisons (Fig. 5b, Table **S4**)  Supplementary Table S4
Genes (22): AFG1L CCNB2 COPG2 CYB5A ESRP2 EXPH5 FRS2 KIF20B LRMDA MAEA MARCHF1 MEST NFATC3 NKX1-1 PANK1 RNF111 SCML4 SPRED1 SYNE2 TNK2 UVSSA YEATS4

Column: 41598_2022_14686_MOESM5_ESM.xlsx-Table_S4-4-Unnamed_4
Caption: 38 candidate genes under selection were shared among all four comparisons (Fig. 5b, Table **S4**)  Supplementary Table S4
Genes (12): ADAD1 BLTP1 CNTN3 IBTK IL2 INPP4B PHF3 PTP4A1 REV3L RPF2 SLC16A10 SLC60A2

Column: 41598_2022_14686_MOESM5_ESM.xlsx-Table_S4-5-Unnamed_4
Caption: 38 candidate genes under selection were shared among all four comparisons (Fig. 5b, Table **S4**)  Supplementary Table S4
Genes (18): CALB1 CSN2 DECR1 GRM6 KLHDC10 KLHL14 NBN OSGIN2 PHLDA1 PROP1 RASAL2 RLF RUNX1T1 TMEM209 ZFP2 ZNF354B ZNF454 ZNF879

Column: 41598_2022_14686_MOESM5_ESM.xlsx-Table_S4-6-Unnamed_4
Caption: 38 candidate genes under selection were shared among all four comparisons (Fig. 5b, Table **S4**)  Supplementary Table S4
Genes (52): ADPRH AKAP19 AP1B1 BEST3 C18orf63 CCT2 CD80 CIC CNDP2 COXFA4L2 CTBP1 DEDD2 DIPK1C DNAJB1 EMID1 ERF EWSR1 GAS2L1 INPP5J KIFAP3 LIMK2 LRRC10 MBNL1 MEGF8 MORC2 MSTN MTMR3 NDUFB7 NTMT2 NXPH4 OSBP2 PAFAH1B3 PIK3IP1 PLA2G3 PMS1 POU2F2 PRR19 R3HDM2 RASL10A RHBDD3 RYK SELENOM SFT2D2 SHMT2 SMTN STAC3 TBX19 TIMMDC1 TIPRL TMA16 TMEM145 ZNF526

Column: 41598_2022_14686_MOESM5_ESM.xlsx-Table_S4-8-Unnamed_4
Caption: 38 candidate genes under selection were shared among all four comparisons (Fig. 5b, Table **S4**)  Supplementary Table S4
Genes (15): ATP5F1A CDKN2A CDKN2B CNTN4 DIO2 EPG5 PUM3 SEC63 SIGLEC15 SLC14A1 SPAG16 TSGA13 UBE3D VWC2L ZNF804A

Column: 41598_2022_14686_MOESM5_ESM.xlsx-Table_S4-9-Unnamed_4
Caption: 38 candidate genes under selection were shared among all four comparisons (Fig. 5b, Table **S4**)  Supplementary Table S4
Genes (13): ADGRE5 ARHGEF26 CARNMT1 DDX39A EYA3 GIPC1 ODAM PKN1 PTGER1 SMPDL3B TFEC XKR8 ZC3HC1

Column: 41598_2022_14686_MOESM5_ESM.xlsx-Table_S4-10-Unnamed_4
Caption: 38 candidate genes under selection were shared among all four comparisons (Fig. 5b, Table **S4**)  Supplementary Table S4
Genes (31): BARD1 C8orf88 DDX49 DPP10 FBXO15 GATAD2A GDF1 IGF1R LURAP1L MAU2 METTL4 NDUFA13 NECAB1 NR2E1 PHF2 PIP4P2 PTPRD RTTN SERPINB10 SERPINB2 SERPINB8 SIPA1L1 SNX3 SOBP SOCS6 TIMM21 TMEM64 TOLLIP TSSK6 UPF1 YJEFN3

Column: 41598_2022_14686_MOESM5_ESM.xlsx-Table_S4-11-Unnamed_4
Caption: 38 candidate genes under selection were shared among all four comparisons (Fig. 5b, Table **S4**)  Supplementary Table S4
Genes (37): ADAM32 AFG2A AIRIM APTX ATP8B4 BMS1 C5orf47 CDCA8 CNTN5 CPEB4 DCBLD1 DNM3 EPHA10 FIG4 GNL2 KDSR MINDY2 MLPH NAP1L1 NBEA NDUFB6 NSG2 NUS1 PRLH RAB17 RBCK1 RSPO1 SERPINB11 SERPINB7 SLTM SPRY1 TBC1D20 TOPORS TOX3 TPBG TRAPPC8 VEGFC

Column: 41598_2022_Article_14686.nxml--Candidate_gene
Caption: In addition, **2**  A partial list of candidate genes with previous evidences that were shared among two or three comparisons datasetsNR2E1CCNB2IGF1RSERPINB8SERPINB10SERPINB2TRPM6ADGRE5PROP1DECR1CYP7B1TBX19STAT6STAC3EYA3RSPO1RLFUVSSAIL2EXPH5CD80RHBDD3EWSR1SELENOMLIMK2PIK3IP1VEGFCADAM32MSTNSPAG16
Genes (30): ADAM32 ADGRE5 CCNB2 CD80 CYP7B1 DECR1 EWSR1 EXPH5 EYA3 IGF1R IL2 LIMK2 MSTN NR2E1 PIK3IP1 PROP1 RHBDD3 RLF RSPO1 SELENOM SERPINB10 SERPINB2 SERPINB8 SPAG16 STAC3 STAT6 TBX19 TRPM6 UVSSA VEGFC

Column: 41598_2022_14686_MOESM11_ESM.xlsx-Table_S10-1-Unnamed_4
Caption: 10,220 genes from comparisons between XP and TT, MS, DU, and LW, respectively (Table **S10**)  Supplementary Table S10
Genes (1308): AAGAB AATF ABCA4 ABCC3 ABCD3 ABCG1 ABCG2 ABLIM2 ABLIM3 ABR ABRACL ABTB2 ABTB3 ACAD11 ACADL ACAT2 ACCSL ACMSD ACOX1 ADAM12 ADAM19 ADAMTS1 ADAMTS12 ADAMTS18 ADAMTS19 ADAMTS2 ADAMTS5 ADAMTS9 ADARB1 ADARB2 ADCY1 ADCY2 ADCY4 ADCY5 ADGRD1 ADGRF1 ADGRF5 ADGRV1 ADH5 ADORA1 AFAP1 AFG1L AFG2A AGAP1 AGBL4 AGPAT3 AGPAT4 AGPAT5 AGTPBP1 AGXT2 AHCTF1 AHCYL1 AHI1 AIG1 AK5 AKAP10 AKAP12 AKAP3 AKAP7 AKNA AKR1B1 AKR1D1 AKT3 ALG14 ALX4 AMBRA1 ANGPTL2 ANK1 ANKFN1 ANKFY1 ANKH ANKHD1 ANKRD31 ANKRD40 ANKRD55 ANKS1A ANKS1B AP1S3 AP2B1 AP3S1 APAF1 APBA1 APBB2 APBB3 APCDD1L ARHGAP1 ARHGAP15 ARHGAP18 ARHGAP24 ARHGAP26 ARHGAP42 ARHGDIB ARHGEF28 ARHGEF3 ARHGEF5 ARID1B ARL3 ARMC9 ARPP21 ARSG ASCC3 ASIC2 ASPA ASTN1 ASTN2 ATF3 ATG13 ATP10B ATP13A5 ATP2B4 ATP2C1 ATP5F1A ATP5F1C ATP5PO ATP6V0A1 ATP6V0A2 ATP6V1B1 ATP8A2 ATPSCKMT ATXN1 ATXN10 ATXN7L1 AUTS2 AXIN2 B4GALT5 BABAM2 BANK1 BANP BARD1 BCAR3 BCAS3 BCL2L14 BEND7 BLOC1S5 BLTP1 BMAL2 BMP6 BMPER BMPR1B BMPR2 BPHL BPIFA2 BPIFC BRINP3 BRIP1 BROX BRSK2 BTD C10orf67 C11orf71 C19orf47 C1QTNF2 C1orf21 C1orf74 C8orf34 C9orf72 CA7 CA8 CABIN1 CABP5 CACHD1 CACNA1E CACNA1G CACNA2D3 CACNB2 CACNG2 CADPS2 CALB2 CAMK1D CAMK2G CAMTA1 CAP2 CAPN7 CAPN8 CAPZB CASP10 CASP7 CASR CATSPERE CBR4 CC2D2A CCDC149 CCDC170 CCDC186 CCDC30 CCDC83 CCDC85A CCL14 CCL4 CCL5 CCNJL CCNY CCSER1 CCT2 CCT6B CD109 CD81 CD8B CDC14A CDC25C CDH13 CDH18 CDH23 CDHR3 CDK14 CDK19 CDK5RAP2 CDK8 CDKAL1 CDO1 CDYL CELF4 CENPL CEP112 CFAP20DC CFAP221 CFAP300 CFAP77 CFDP1 CFTR CHAF1B CHCT1 CHIT1 CHML CHMP7 CHODL CHRM2 CHST11 CHST9 CIRSR CIT CKS2 CLASP1 CLDN10 CLDN23 CLNK CLVS1 CLYBL CMIP CMTM7 CMTM8 CNIH3 CNOT10 CNTN3 CNTN4 CNTN5 CNTN6 COG3 COG5 COL14A1 COL22A1 COL25A1 COL4A4 COL5A1 COL6A3 COLQ COP1 CORIN CP CPA6 CPED1 CPN2 CPNE4 CPNE8 CPQ CPS1 CPSF3 CPT2 CPVL CRACR2A CRADD CREB3L2 CRHR2 CRYBG1 CRYBG2 CSMD1 CTBP2 CTDSPL CTNNA3 CTNND2 CTTNBP2 CUX1 CXADR CYB5R1 CYFIP2 CYP4B1 CYTH4 DAB1 DAPK1 DAPP1 DARS2 DBF4B DBT DCBLD1 DCC DCHS2 DCLK1 DDC DDX18 DDX46 DENND1B DGKB DGKH DGUOK DHX15 DHX35 DIAPH1 DIO2 DIS3L2 DISC1 DLC1 DLG2 DLGAP1 DLGAP2 DMP1 DMTN DNAH1 DNAH10 DNAH9 DNAI2 DNAJB14 DNAJB4 DNAJC16 DNAJC3 DNER DNM3 DNTTIP2 DOC2B DOCK1 DOCK2 DOCK4 DOCK7 DOCK9 DOK6 DOP1B DPF3 DPP10 DPYD DPYSL3 DPYSL5 DRC11 DRC7 DSC2 DSCAM DSP DTNA DTNBP1 DYM DYNC2H1 DYNC2I2 DYNC2LI1 DYSF EBF1 EBNA1BP2 EDEM3 EFCAB11 EFHB EFHD1 EFNA5 EFR3B EGF EGFLAM EIF2AK3 EIF2D ELOVL6 ELP3 ELSPBP1 EMB EML1 ENKUR ENOPH1 ENOX1 ENTHD1 ENTREP1 EPB41L2 EPB41L3 EPB41L4B EPCAM EPG5 EPHA4 EPHX1 EPYC ERC2 ERCC4 ERG ERI3 ERP27 ESRRB ESRRG ESYT1 ETNPPL ETV6 EVC2 EXOC4 EXOC7 EXPH5 EXT1 EXTL2 EYA1 EYA2 EYA4 EZR F13A1 F2RL1 FADS6 FAF1 FAM110B FAM114A1 FAM135B FAM13A FAM167A FAM171A1 FAM184B FAM193A FAM227A FAM234B FAM53A FAM53B FBF1 FBLN5 FBLN7 FBN2 FBP1 FBXW11 FCHSD2 FDFT1 FGD6 FGGY FHIT FHOD3 FIG4 FKBP1B FLT1 FLT3 FLT4 FLVCR2 FMNL3 FOXN3 FRAS1 FRK FRMPD1 FRY FSD1L FSTL4 FTO FYB1 GABRB2 GABRG1 GALK2 GALNT10 GALNT14 GALNT17 GALNTL6 GAPVD1 GAREM1 GARNL3 GATB GBA3 GBP2 GCAT GEMIN4 GFRA2 GHR GLCE GLI3 GLIS3 GMDS GMEB1 GNPDA1 GNPTAB GOLGA5 GOLM1 GPC5 GPR68 GPX7 GRAMD1B GRB10 GREB1 GRHL2 GRHPR GRIA4 GRID1 GRID2 GRIK1 GRIK3 GRIK4 GRIN2B GRIN2D GRIP1 GRK6 GRM6 GRM7 GRM8 GRWD1 GTF2B GTF2H3 GTPBP1 HABP4 HACD2 HACL1 HAO1 HCN1 HDAC4 HDAC9 HDGFL2 HDHD2 HECW1 HELB HERC5 HERC6 HFM1 HHAT HHIPL2 HIBADH HIPK2 HLCS HLF HMCN1 HNF4G HOMER1 HPCAL1 HROB HS1BP3 HS3ST4 HS6ST3 HSD17B11 HSD17B12 HSD17B3 HTR4 HTT HYCC1 ICA1L IFNGR1 IFT54 IFTAP IGF2R IGSF21 IK IKBKB IKZF1 ILKAP IMMP2L INPP4B INPP5A INPP5D INSC INTS7 INTS9 IPO11 IQCE IQCJ IQCK IRAG1 IRF2 ITFG2 ITGA2 ITGA4 ITGA9 ITIH5 ITPK1 ITPRID1 JAKMIP1 JAKMIP2 JAML JCAD JDP2 KAT2B KATNAL1 KAZN KBTBD12 KCMF1 KCNB1 KCNB2 KCND2 KCNH5 KCNH8 KCNIP4 KCNJ6 KCNK13 KCNK9 KCNN2 KCNQ1 KCNQ3 KCTD16 KDM2B KHDRBS3 KIAA0408 KIAA0825 KIAA1217 KIAA2012 KIF13A KIF16B KIF26B KIRREL1 KIRREL3 KITLG KLF12 KLHDC2 KLHDC4 KLHL14 KLHL29 KLHL8 KNTC1 KRT26 KRT3 KSR1 KYAT3 KYNU LAMA1 LAMA3 LAMB3 LBP LDAH LDB2 LEO1 LGI2 LGR5 LGR6 LGSN LIFR LIG1 LIG3 LIMCH1 LIN54 LIN7C LMOD1 LMTK2 LMX1B LONRF2 LOXHD1 LPCAT2 LPP LRIG2 LRMDA LRP11 LRP1B LRP2BP LRP4 LRRC7 LRRIQ1 LRRN2 LTA4H LUC7L3 LURAP1L LUZP2 LY86 M1AP MAD1L1 MAMDC2 MAML2 MAP2K5 MAP3K19 MAP3K21 MAP3K9 MAPK10 MAPK4 MAPKAP1 MAPRE2 MAPRE3 MARCHF3 MATN4 MB21D2 MBNL2 MBOAT2 MBTD1 MCC MCTP1 MDGA2 ME1 ME3 MEAF6 MED27 MEF2C MEI1 MEIKIN METTL1 METTL13 METTL15 METTL6 MFAP3L MFNG MFSD11 MGAT5 MIER2 MIF MIGA1 MIPEP MKX MLPH MMP2 MMP28 MMRN1 MOB3B MPL MPP3 MPP4 MPP7 MPST MRPL13 MRPS27 MRPS28 MS4A10 MS4A15 MTCL1 MTMR14 MTMR6 MTOR MTPAP MTSS1 MTUS1 MTUS2 MYCBP2 MYO1C MYO1D MYO1E MYO6 MYOCD MYORG MYRFL NALF1 NANOG NAV1 NBEA NCAM1 NCOR2 NDFIP2 NDST1 NDUFA9 NDUFB6 NEBL NEDD4L NEGR1 NEK11 NEK7 NELL1 NELL2 NETO2 NEURL1B NF1 NFAM1 NFATC2 NFATC3 NFIA NGFR NIBAN1 NIBAN2 NID2 NKD1 NLE1 NME8 NMT2 NOL10 NOL4 NOL4L NOL9 NOPCHAP1 NOS2 NPFFR2 NPL NPLOC4 NR2E1 NR6A1 NRCAM NREP NRXN3 NSMAF NSUN3 NTN1 NTRK2 NTRK3 NUAK1 NUDT5 NUP58 NUTF2 OCIAD2 ODAD2 OPCML OPRM1 OPTN OSBPL10 OSBPL1A OSBPL6 OSR1 OSTM1 OTUD7A PABPC1 PAFAH1B1 PAG1 PALLD PALM2AKAP2 PAN3 PAPPA PAQR5 PARD3B PARP8 PARVB PATJ PCDHAC2 PCDHGA4 PCLO PCMT1 PCMTD2 PCP4 PDCD4 PDE4B PDE4D PDE6C PDE6D PDGFD PDIA4 PDIA5 PDLIM1 PDLIM7 PDPN PDYN PEBP4 PENK PEX12 PEX5 PFKP PGM5 PHACTR1 PHACTR4 PHF12 PHF21A PHLDB2 PHLPP1 PI15 PICK1 PIK3R1 PIK3R4 PITPNM1 PKD1L2 PKHD1 PKN2 PKNOX2 PKP1 PLA2G4A PLA2G6 PLB1 PLCB1 PLEKHA5 PLEKHG1 PLEKHM1 PLEKHM3 PLXDC2 PLXNA2 PLXNA4 PMS2 PNPLA3 PNPLA8 POC1B POLN POLR3B POU2AF2 POU6F2 PPFIA2 PPFIA4 PPIL6 PPM1H PPP1R12B PPP2R2B PPP3CA PPP6R3 PRDM11 PRDM15 PREX1 PREX2 PRICKLE2 PRKAR1B PRKCE PRKCQ PRKDC PRKG1 PRKN PRLR PRMT8 PROS1 PROX1 PRR11 PRRC2C PRRX2 PRSS55 PSD3 PSMD1 PTCD2 PTER PTGS1 PTH2R PTK2 PTN PTPN1 PTPN13 PTPN14 PTPRM PTPRO PTPRT PTPRZ1 PTRH2 PUF60 QTMAN R3HDM1 RAB11FIP4 RAB27B RAB28 RAB37 RAB3GAP1 RAB40B RAB7B RABGAP1L RAC2 RAD51B RALGPS1 RALGPS2 RALYL RAMP3 RANBP10 RAP1GAP2 RAP1GDS1 RARS1 RASAL2 RASGEF1B RASL10B RASSF5 RBM19 RELCH RELN REPS1 REST REV3L RFC3 RFX5 RGL1 RGS17 RGS21 RGS6 RGS7 RGS8 RGS9 RGSL1 RHOB RHOT1 RIMS2 RIN2 RIPK1 RIPOR1 RND1 RNF135 RNF14 RNF144A RNF144B RNF150 RNF157 RNF2 RNF214 RNF4 RNPEP ROBO1 ROBO2 ROR1 ROR2 RORA ROS1 RPL17-C18orf32 RPN2 RPS20 RSAD1 RSRC2 RSU1 RTCB RTN4RL1 RUBCN RUNX1T1 RUNX2 RXFP2 SACK1F SAMD12 SAMM50 SAP30L SASH1 SCAF8 SCD5 SCMH1 SCN8A SCP2 SCRG1 SCRN1 SCUBE1 SEC14L1 SEC16B SEC24B SEC31A SEC31B SEC61A1 SEC63 SEL1L3 SEMA4D SEMA5A SEMA6A SENP2 SEPTIN14 SERAC1 SERINC5 SERPINB1 SERPINB10 SERPINB11 SERPINB2 SERPINB6 SERPINB7 SETBP1 SETX SFXN4 SGCD SGCZ SGMS1 SGPP1 SH3BGR SH3BP4 SHANK2 SHC3 SHISA4 SHISAL2A SIGLEC15 SIK2 SIM2 SIPA1L1 SIPA1L2 SKAP1 SKP2 SLC12A5 SLC14A1 SLC14A2 SLC15A5 SLC16A4 SLC17A8 SLC18A1 SLC1A2 SLC22A15 SLC22A23 SLC22A3 SLC24A2 SLC24A3 SLC25A17 SLC25A37 SLC25A48 SLC2A13 SLC2A9 SLC30A7 SLC30A9 SLC35D1 SLC35F3 SLC38A12 SLC39A11 SLC39A14 SLC39A8 SLC3A2 SLC4A8 SLC66A3 SLC6A17 SLC6A6 SLC9B2 SLC9C2 SLFN14 SLIT3 SMAD6 SMAD7 SMARCAD1 SMG6 SMIM14 SMOC1 SMOX SMPD3 SMYD3 SNCA SNX3 SOBP SOD2 SORBS1 SORBS2 SORCS2 SORCS3 SPAG1 SPAG11B SPAG16 SPAG9 SPATA17 SPEF2 SPHKAP SPINK5 SPMIP4 SPMIP7 SPNS2 SPOCD1 SPOCK1 SPOCK3 SPON1 SPRED2 SPSB1 SRGAP3 SSBP3 SSTR3 ST6GAL1 ST8SIA1 ST8SIA6 STARD3NL STAU2 STEAP3 STIM2 STK16 STK32A STK32B STK38L STPG2 STX11 STXBP5 STXBP6 SULF1 SUMO1 SVIL SVOPL SYN3 SYNE2 SYNJ2 SYT13 SYT2 SYT9 TAB1 TAF2 TAF3 TAF6 TAS1R1 TBC1D15 TBC1D22A TBC1D31 TBX10 TBX4 TBXAS1 TC2N TCF4 TCP11L1 TCTN2 TDRD1 TDRD3 TENM2 TET3 TEX14 TG TGFBI TGFBR3 THNSL1 THOC3 THSD4 THSD7B TIAM1 TIMM17A TK1 TLR2 TMC2 TMC5 TMC7 TMCC2 TMEM131 TMEM132C TMEM132D TMEM132E TMEM156 TMEM163 TMEM178B TMEM184B TMEM201 TMEM237 TMEM63A TMEM63C TMPRSS15 TMPRSS3 TMTC1 TMTC2 TNFRSF11A TNFRSF19 TNIP1 TNK2 TNNT3 TNR TNRC6B TNS1 TNS3 TOP2B TOPORS TOX3 TPBG TPCN1 TPD52L1 TPH2 TPK1 TRABD2B TRHDE TRIM2 TRIO TRIP11 TRIP12 TRMT6 TRPA1 TRPC6 TRPM3 TRPS1 TRPV1 TSNAXIP1 TSPAN18 TSPAN5 TSPAN9 TTC1 TTC12 TTC16 TTC3 TTC7B TTC8 TTLL5 TTLL6 TTYH2 TUB TUBA1B TVP23A TXNDC12 TXNRD1 UBAP1 UBASH3A UBE2E2 UBE2G2 UBE2O UBE3D UBXN4 UFM1 UMODL1 UNC5C USP12 USP16 USP20 USP22 USP37 USP43 USP46 UTP25 UTRN VAC14 VAT1L VAV1 VAV3 VEGFC VIL1 VPS26C VPS4B VSTM4 VTI1A VWA2 VWC2 VWC2L VWF WASF3 WDCP WDFY2 WDR11 WDR4 WDR43 WDR89 WIPF3 WLS WWC1 WWC2 WWOX XDH XKR4 XKR6 XYLT1 YPEL2 YTHDC2 YY1 ZBTB16 ZBTB7C ZC3H10 ZC3H12A ZC3H18 ZC3H7B ZCCHC2 ZDHHC4 ZDHHC6 ZDHHC7 ZEB2 ZER1 ZFAT ZFYVE28 ZMAT4 ZMIZ1 ZNF292 ZNF385C ZNF423 ZNF510 ZNF536 ZNF652 ZNF683 ZNF696 ZNF704 ZNF782 ZNF800 ZNF827 ZNF879 ZPBP ZRANB3 ZSWIM9

Column: 41598_2022_14686_MOESM13_ESM.xlsx-Table_S12-1-Unnamed_8
Caption: that might affect domestication or phenotypic traits of XPs among all four comparisons (Table **S12**)  Supplementary Table S12
Genes (9): AATF ABCC3 APBB3 COL6A5 MEI1 NOL9 SHISAL2A TEX14 ZNF683

Column: 41598_2022_14686_MOESM13_ESM.xlsx-Table_S12-2-Unnamed_8
Caption: that might affect domestication or phenotypic traits of XPs among all four comparisons (Table **S12**)  Supplementary Table S12
Genes (18): CCDC60 CMPK2 FADS2 LBP LRRC74A MPO NHERF1 NRIP1 PTX3 RIPK1 SHARPIN SLC2A8 TEX14 TGM5 TLR4 TNC TRIM10 USP43

Column: 41598_2022_14686_MOESM13_ESM.xlsx-Table_S12-3-Unnamed_9
Caption: that might affect domestication or phenotypic traits of XPs among all four comparisons (Table **S12**)  Supplementary Table S12
Genes (55): ABLIM1 ACSL1 ADAMTSL5 ALDH1A2 APOD CATSPERB CCDC87 CD180 CD207 CD22 CD226 CD34 CD36 CD80 CTNNA1 EFCAB14 FAM184B FANCA GCK GCNT3 HAVCR2 IL12B IL12RB1 IL12RB2 IL21R IL4R KISS1R KITLG LCP2 LRRFIP1 LTBP2 MRO NGEF NHERF2 NPR2 NR6A1 OR10P1 OR13C8 OR1I1 OR2S2 OR3A2 PDZD8 POP1 SCP2 SDR16C5 SPAG8 SPATA7 SPP1 TGS1 THEMIS2 TIMD4 TRAF7 TTR ZC3HAV1 ZYG11A

Column: 41598_2022_14686_MOESM4_ESM.xlsx-Table3-1-Unnamed_9
Caption: MS vs XP, DU vs XP, and LW vs XP, respectively (Fig. 5b, Table **S3**)  Supplementary Table S3
Genes (413): ABCC3 ABRACL ACKR5 ADAD1 ADAM32 ADAM9 ADAMTS2 ADCY10 ADGRL4 ADRB1 AFG1L AFG2A AGBL4 AHCTF1 AHR AIRIM AKR1D1 AKT2 AMD1 AMHR2 ANKHD1 ANKRD40 ANKRD40CL ANKRD55 ANKS1A AP2B1 AP5M1 APBB3 APTX ARHGAP15 ARHGAP42 ARMC2 ARSJ ASIC2 ASXL1 ATAD2B ATP5F1A ATP8B4 B4GALT1 BAG1 BARD1 BAZ2A BDNF BHLHE40 BLTP1 BMS1 BNC2 BTD BTG3 C19orf47 C21orf91 C5orf47 C8orf88 CA8 CALB1 CAMK2D CCDC186 CCDC68 CCDC82 CCDC83 CCNB2 CCSER1 CD48 CDCA8 CDK19 CDK8 CDKN2A CDKN2B CENPT CEP57L1 CFAP299 CHODL CLUH CNTN3 CNTN4 CNTN5 COPG2 COPS2 COPS8 CPEB4 CPNE4 CPS1 CPSF6 CSMD1 CSN2 CXADR CYB5A DCBLD1 DDX49 DECR1 DENND1A DENND4A DIO2 DISC1 DMP1 DNALI1 DNM3 DNMT3B DOK6 DPP10 DSPP ECT2L EDC4 EPG5 EPHA10 ESRP2 EXOC5 EXPH5 FAM162A FAM216A FAM227B FBXO15 FBXO4 FDFT1 FGF10 FHIT FIG4 FKBP1B FLT1 FLT3 FOXO3 FRS2 FXYD4 FZD3 GALK2 GAREM1 GAS2L2 GATA4 GATAD2A GLCE GLIPR1 GLIPR1L2 GLIS3 GNL2 GOLM1 GORAB GPM6A GRHL3 GRM4 GRM6 GTF3C6 GUCY1A1 HACD3 HACL1 HCN1 HEMK2 HFM1 HIPK4 HSD17B11 HSD17B6 IBTK IFNLR1 IFT81 IGF1R IGF2BP2 IL2 IL21 IL7 INPP4B INTS14 INTS9 IQCJ ITPR1 JADE1 JAZF1 JRKL KAT6B KCNC2 KCND2 KCNIP4 KCNV2 KDSR KIAA0408 KIF20B KIF24 KLHDC10 KLHL14 KNTC1 KPNA1 KPNB1 KRR1 LHFPL4 LMNTD1 LPP LRMDA LRP1B LTN1 LUC7L3 LURAP1L LUZP2 LYZ MACIR MAEA MAML2 MAP3K12 MAPRE1 MAU2 MEAF6 MEF2A MEST METTL15 METTL4 MFSD2B MINDY2 MIX23 MLPH MMRN1 MOS MPZL1 MSRB3 MTMR14 MYO1A MYO1E NAA30 NAP1L1 NBEA NBN NDUFA13 NDUFB6 NECAB1 NEIL2 NFATC3 NFIA NFIB NKX1-1 NOL4 NOL4L NPEPPS NPFF NR2E1 NRN1L NSG2 NUDT2 NUDT3 NUS1 NUTF2 OSGIN2 OSTM1 PAFAH1B1 PAN3 PANK1 PARP8 PARP9 PCBP2 PDE1A PGPEP1L PHF2 PHF3 PHLDA1 PICALM PIGN PIP4P2 PKNOX2 PKP2 PLAG1 PLD3 PMAIP1 PPIP5K2 PPP2R5E PPTC7 PRLH PROP1 PRR13 PRX PTGER2 PTP4A1 PTPRD PTPRZ1 PUM3 RAB17 RAB27B RAB2A RAD9B RALYL RANBP10 RASAL2 RASL10B RASSF8 RBCK1 RBMS2 RDH16 RELCH REPS1 REV3L RFX7 RGS6 RIGI RIMOC1 RLF RNF111 RNF125 RNF180 ROS1 RPF2 RPS20 RRS1 RSPO1 RSRC2 RTTN RUNX1T1 RXFP2 SCG5 SCML4 SCN8A SDR9C7 SEC16B SEC63 SECISBP2L SENP2 SERPINB10 SERPINB11 SERPINB13 SERPINB2 SERPINB7 SERPINB8 SESN1 SF3B6 SGPP1 SHQ1 SIGLEC15 SIPA1L1 SKOR2 SLC14A1 SLC14A2 SLC16A10 SLC24A1 SLC26A7 SLC2A13 SLC4A8 SLC4A9 SLC60A2 SLTM SNIP1 SNX3 SOBP SOCS6 SP1 SPAG16 SPARCL1 SPESP1 SPINK4 SPRED1 SPRY1 SRRM4 STAP1 SUCLG2 SUMF1 SYNE2 TAC3 TARBP2 TBC1D20 TCF4 TCTN1 TDRD1 TDRD3 TEX9 TFRC THAP11 TIMM21 TLE1 TLL1 TMCO2 TMEM192 TMEM209 TMEM64 TMTC1 TNFRSF11A TNK2 TOLLIP TOPORS TOX3 TPBG TRAPPC8 TRIB3 TRPS1 TSGA13 TSNAXIP1 TSSK6 TTC23 TUT7 TYRP1 UBA6 UBAP1 UBE2H UBE3D UBXN2A UPF1 UVSSA VEGFC VGLL2 VLDLR VPS29 VWC2L WDCP WDR89 WFIKKN2 YEATS4 ZBTB24 ZBTB39 ZC2HC1A ZCCHC2 ZCCHC8 ZFP2 ZMPSTE24 ZNF354B ZNF365 ZNF395 ZNF454 ZNF510 ZNF704 ZNF782 ZNF804A ZNF879

Column: 41598_2022_14686_MOESM4_ESM.xlsx-Table_3-2-Unnamed_9
Caption: MS vs XP, DU vs XP, and LW vs XP, respectively (Fig. 5b, Table **S3**)  Supplementary Table S3
Genes (198): ACKR5 ADAD1 ADAM32 ADGRE5 AFG2A AIRIM APC2 APTX ARHGEF26 ASB7 ASNS ASZ1 ATP8B4 AUNIP B4GALT6 BAZ2A BLTP1 BMF BMS1 C5orf47 C9orf40 CA10 CALB1 CARNMT1 CCDC91 CDCA8 CEP97 CHMP4C CHRM2 CIBAR1 CNTN3 CNTN5 COL6A3 CPEB4 CPSF6 CRAMP1 CRBN CSMD3 CSN2 CYP7B1 DAZAP1 DCBLD1 DDX39A DECR1 DHX36 DLGAP1 DNAJC10 DNM3 DYNC2LI1 DYRK3 EIF2D EME2 EPHA10 EYA3 FAR1 FHIT FIG4 FOXP1 FRZB GAMT GIPC1 GJB7 GKAP1 GNA14 GNL2 GPR149 GRIP1 GRM6 HSD17B6 IBTK IFT140 IGSF9B IL2 IL5RA INPP4B JPT2 KCNV2 KDSR KLHDC10 KLHL14 LINS1 LRRFIP1 LYZ MAPK4 MAPK8IP3 MDFIC MINDY2 MLPH MRO MRPS34 MTFR1L MYO1A NAB2 NAP1L1 NBEA NBN NCKAP1 NDUFB6 NEMP1 NME3 NMRK1 NRG3 NSG2 NUS1 ODAM OSBPL10 OSGIN2 P2RY1 PAQR7 PCNP PDE1A PHF3 PHLDA1 PKN1 PLEKHH2 PPARG PPM1E PPP1CB PPP1R1C PRLH PROP1 PTGER1 PTN PTP4A1 PWWP3A RAB17 RAB31 RASAL2 RASSF5 RBCK1 RBM12B RBMS2 RDH16 REV3L RIGI RIPK2 RLF RORB RPF2 RPS15 RSPO1 RSRC1 RUNX1T1 SDR9C7 SENP7 SERPINB11 SERPINB7 SGPP1 SLC16A10 SLC26A7 SLC60A2 SLTM SMPDL3B SNX16 SPATA19 SPDYA SPRY1 SPSB3 SSMEM1 STAT6 STMN1 STT3B TAC3 TBC1D20 TFEC THUMPD2 TLK1 TMEM209 TMEM67 TOPORS TOX3 TPBG TRAPPC8 TRIM37 TRMT10C TRMT61B TRNT1 TRPM6 TSEN2 UBQLN1 VAPA VEGFC VLDLR WDR43 WDR89 WNT2 XKR8 ZBTB11 ZBTB39 ZC3HC1 ZCCHC2 ZFAND1 ZFP2 ZNF292 ZNF354B ZNF454 ZNF704 ZNF879

Column: 41598_2022_14686_MOESM4_ESM.xlsx-Table_3-3-Unnamed_9
Caption: MS vs XP, DU vs XP, and LW vs XP, respectively (Fig. 5b, Table **S3**)  Supplementary Table S3
Genes (179): ACKR5 ACVR1B ADAD1 ADGRE3 ADPRH AFG1L AKAP19 ANXA5 AP1B1 ASB7 ATG101 ATP5F1A BAZ2A BBS7 BEST3 BLTP1 C18orf63 C9orf40 C9orf85 CCDC91 CCNB2 CCT2 CD80 CDKN2A CDKN2B CIC CLEC17A CLIC4 CNDP1 CNDP2 CNTN3 CNTN4 COPG2 COXFA4L2 CPSF6 CSMD3 CTBP1 CYB5A CYP7B1 DEDD2 DEF6 DIO2 DIPK1C DNAJB1 DNAJC10 EMID1 EPG5 ERF ESRP2 EWSR1 EXOSC9 EXPH5 FHIT FNDC3B FOXO3 FRS2 FSTL5 GAS2L1 HSD17B6 HSPBAP1 IBTK IL2 INPP4B INPP5J ITIH1 ITIH3 ITIH4 IZUMO2 KCNV2 KIF20B KIFAP3 LIMK2 LRMDA LRRC10 LYZ MAEA MBNL1 MEGF8 MEST MMP16 MORC2 MSTN MTMR3 MYH14 MYO1A NAB2 NCMAP NDUFB7 NEK4 NEMP1 NFATC3 NKAIN2 NKX1-1 NR4A1 NTMT2 NXPH4 OSBP2 PAFAH1B3 PANK1 PDE1A PHF3 PIK3IP1 PLA1A PLA2G3 PMS1 POU2F2 PPARD PPP1CB PPP1R1C PRR19 PTP4A1 PUM3 R3HDM2 RABGAP1L RASL10A RBMS2 RC3H1 RCL1 RDH16 REV3L RHBDD3 RNF111 RPF2 RUNX3 RYK SCML4 SCUBE3 SDR9C7 SEC63 SELENOM SFT2D2 SGPP1 SHMT2 SIGLEC15 SLC14A1 SLC16A10 SLC26A7 SLC49A4 SLC60A2 SMTN SNCAIP SPAG16 SPDYA SPRED1 SRRM1 STAC3 STAT6 SYNE2 TAC3 TAMALIN TBX19 TCP11 THUMPD2 TIMMDC1 TIPRL TKTL2 TMA16 TMC1 TMEM145 TNK2 TRMT61B TRPM6 TSGA13 UBE3D UVSSA VLDLR VRK3 VWC2L WDR89 YEATS4 ZBTB10 ZBTB39 ZCCHC2 ZFAND5 ZNF473 ZNF526 ZNF704 ZNF76 ZNF804A

Column: 41598_2022_14686_MOESM4_ESM.xlsx-Table_3-4-Unnamed_9
Caption: MS vs XP, DU vs XP, and LW vs XP, respectively (Fig. 5b, Table **S3**)  Supplementary Table S3
Genes (305): ABCC9 ACKR5 ACSM3 ADCY9 ADGRE5 ADPRH AFG1L AKAP19 AMBN AMTN ANKIB1 ANKRD17 AP1B1 ARHGDIG ARHGEF26 ASCC2 ASS1 ATP6V1D AXIN1 BARD1 BAZ2A BEND3 BEST3 BICD2 C16orf90 C18orf63 C8orf88 C9orf40 CABS1 CALB1 CARNMT1 CASP14 CCDC178 CCDC91 CCNB2 CCT2 CD80 CDK14 CENPP CFAP69 CIC CILP2 CIP2A CLEC16A CMAS CNDP2 COPG2 COXFA4L2 CPSF6 CSN2 CSN3 CTBP1 CTNNA3 CYB5A CYP4F3 CYP7B1 DCUN1D3 DDX39A DDX49 DECR1 DEDD2 DENND5B DIPK1C DLL3 DNAJB1 DNAJC10 DPP10 DRC9 DYRK1B DZIP3 EEFSEC EID2 EIF2A EIF2S1 EMID1 ENAM ERF ERI2 ERICH6 ERMP1 ESRP2 EWSR1 EXPH5 EYA3 FABP5 FAM234A FBXO15 FDCSP FHIT FRS2 GARIN2 GAS2L1 GATAD2A GFER GIPC1 GLCCI1 GPHN GRM6 GTPBP10 HACL2 HBM HBQ1 HHEX HMCN2 HORMAD2 HS3ST6 HSD17B6 IARS1 IDE IFT38 IGF1R INPP5J IRAK4 ITPKC JCHAIN KCNJ8 KCNV2 KIF11 KIF20B KIFAP3 KLHDC10 KLHL14 LGALS13 LIMK2 LRCH3 LRMDA LRRC10 LRRD1 LTBP4 LUC7L LURAP1L LYZ MAEA MAU2 MBNL1 MEGF8 MEIOB MEST METTL4 MOB1B MORC2 MSRB1 MSTN MTMR3 MYL2 MYO1A NAA60 NAB2 NBN NDUFA13 NDUFB10 NDUFB7 NECAB1 NEMP1 NFATC3 NKX1-1 NLRC3 NLRP3 NOL8 NOXO1 NPRL3 NPY1R NPY5R NR2E1 NTMT2 NUDCD1 NXPH4 ODAM OGN OR14K1 OR1I1 OR2B11 OSBP2 OSGIN2 PAFAH1B3 PALS1 PANK1 PCMTD1 PDCD4 PDE1A PDIA2 PDSS2 PGPEP1L PHF2 PHLDA1 PIK3IP1 PIP4P2 PKN1 PLA2G3 PMP2 PMS1 POGLUT1 POU2F2 PPP1CB PPP1R1C PPP1R9A PRKCB PRM1 PRM2 PROP1 PRR19 PTGER1 PTPRD PUS7L R3HDM2 RASAL2 RASL10A RBMS2 RDH16 REXO5 RGS11 RHBDD3 RIC1 RLF RNF111 RNF151 RPL3L RPS2 RTTN RUNX1T1 RUVBL1 RYK SCML4 SDR9C7 SELENOM SELENOT SELENOV SEMA6D SERPINB10 SERPINB2 SERPINB8 SFT2D2 SGPP1 SHKBP1 SHMT2 SHOC2 SINHCAF SIPA1L1 SLC26A7 SLC4A4 SLC7A6OS SMPDL3B SMTN SNX3 SOBP SOCS1 SOCS6 SOX5 SPDYA SPRED1 SPTBN4 STAC3 STAT6 SUGP1 SUGP2 SUPT5H SYDE1 SYNE2 TAC3 TAX1BP1 TBL3 TBX19 TFEC THUMPD2 TIGD7 TIMM21 TIMM50 TIMMDC1 TIPRL TMA16 TMEM117 TMEM145 TMEM209 TMEM64 TNK2 TNP2 TOLLIP TRMT61B TSSK6 TWF1 UGT8 UMAD1 UPF1 USP31 UVSSA VLDLR WDR89 WIF1 XKR8 YEATS4 ZBTB39 ZC3HC1 ZCCHC2 ZFP2 ZNF174 ZNF200 ZNF205 ZNF213 ZNF263 ZNF354B ZNF454 ZNF526 ZNF704 ZNF879 ZSCAN10

Column: 41598_2022_14686_MOESM6_ESM.xls-Table_S5-Unnamed_1
Caption: the other four pig breeds in SDR9C7, RDH16, TAC3, MYO1A, LYZ, and PDE1A (Table **S5**)  Supplementary Table S5
Genes (6): LYZ MYO1A PDE1A RDH16 SDR9C7 TAC3
